Paper: PMC11485399
Gene lists read by software from the paper's tables and supplementary files (Rummagene). Names were converted to human gene symbols, whatever the organism studied; row order is not kept.

Column: ALZ-20-7090-s002.xlsx-Supplementary_Table_4-Unnamed_0
Genes (148): ABLIM2, ACTR3B, ADCYAP1, AFF2, AKAP12, ALDH1A1, ALDH1L2, ANKRD35, AOPEP, AP1S1, APBA2, APOB, ARC, ARK2C, ARPP21, ATP2A1, BDNF, BICDL1, CACNB1, CD83, CDHR3, CIMIP2C, CORO1A, COX6B2, CRTAC1, CYB5D1, DGKE, DNAJB5, DOK4, DUSP4, EFR3B, EGR3, EGR4, EIF2S3, ELP5, EML6, ENKD1, EPB41, ERFE, ERGIC1, ETV5, FAM107A, FAM131A, FAM13B, FBXO17, FBXO40, FBXO9, FMNL1, GJC3, GPR3, HECTD2, HEY1, HOMER1, HSPB1, HTRA3, HVCN1, IFT56, IGDCC4, KCNIP3, KCNJ14, LAMB3, LIG4, LMO3, LRRC75A, LYPD5, LZTS3, MAPK11, MEAK7, MICAL2, MICU1, MMP17, NAT16, NECAB2, NGB, NNAT, NPAS2, NPHP4, NPTX2, NRN1, NRSN1, NTM, NXPH3, OPRK1, P2RX2, P4HA1, PAXX, PCNX2, PCSK1, PCTP, PCYT1B, PDE10A, PIP5K1C, PKIG, PLCXD2, PLXDC1, PLXNA1, PMS2, POLDIP2, PPFIBP2, PPME1, PRKAB2, PRTN3, PSME4, R3HDM2, RAB40C, RAI14, RARA, RASGRF1, REC8, RFTN1, RHOBTB2, RPS6KA3, RTN4, SCN7A, SEMA4F, SH3BP1, SIPA1L2, SLC47A1, SMPDL3A, SNED1, SNX8, SPACA9, SPATA17, SPATA2L, SPNS2, SPRED3, STK40, SYT12, THBS1, TIPE3, TMC8, TMEM158, TMEM74B, TMEM97, TMPRSS3, TNNT2, TP53I11, TP53INP2, TSR1, UNC79, VGF, VIPR1, VPS33B, VWA3B, WDR93, ZDHHC22, ZDHHC23, ZHX1

Column: ALZ-20-7090-s002.xlsx-Supplementary_Table_4-Unnamed_3
Genes (116): ACY3, ADAM28, ADGRE1, ADRB2, AIF1, AOAH, APBB1IP, B3GNT5, BHLHE41, BIN2, C10orf105, C3, CLEC17A, CMKLR1, CNPY3, COL8A2, CPED1, CSF1R, CSF2RA, CSTA, CTTNBP2NL, CX3CR1, CYB561A3, CYFIP1, CYTH4, DENND2D, DHRS9, DHRSX, DOCK8, DRAM2, FAM177B, FAM3B, FCAR, FGD2, FMNL3, FYB1, GLYATL2, GPR183, GPR82, HAMP, HCK, HK2, IFI16, IGSF10, IKZF1, IL16, INPP5D, IRF5, IRF8, ITGAM, LAPTM5, LILRB3, LPAR5, LPXN, LSP1, LYL1, MAF, MARK2, MILR1, MMRN1, MOB1A, MPEG1, MRC1, MSH3, NCKAP1L, NLRP3, NOL4L, OLFML3, OLR1, OTULINL, P2RY12, P2RY13, PALD1, PCBD1, PLCB2, PLD4, PLVAP, PSTPIP1, PTAFR, PTGS1, PYCARD, RAB27A, RASAL3, RASGEF1C, REEP4, RGS10, RUNX1, SAMHD1, SAMSN1, SELPLG, SH2B3, SIGLEC10, SLC29A3, SLC2A5, SLC2A8, SOCS6, SPNS3, SRGAP2, SRGAP2B, SRGAP2C, ST6GAL1, SUCNR1, SUSD3, TAGAP, TAL1, TFDP1, TGFB1, TGFBR3, TLR10, TMEM119, TMEM52B, TMIGD2, TNFRSF13C, WAS, WDFY4, XIRP1

Column: ALZ-20-7090-s002.xlsx-Supplementary_Table_4-Unnamed_6
Genes (137): ABCC3, ABCG8, ACP4, ADAMTS8, ADAMTS9, ADGRA3, AEBP1, AGFG2, ANGPT1, AP4M1, APLNR, APOL4, AQP1, AQP4, ARMC3, ASAH1, ATG3, AVIL, BOC, C1orf87, C4B, CCDC163, CD44, CDCA7, CFAP47, CFI, CHI3L1, CHI3L2, CHIT1, CIMAP3, CLU, CNGA3, CP, CPXM2, CRISPLD1, CYP4F12, CYP4F3, DLEC1, DTNA, EMP3, ENTPD2, ENTREP1, EPCIP, EVA1A, FBXO27, FCGBP, FOXJ1, FSTL3, FYB2, GALNT12, GALNT15, GDPD2, GFAP, GLP1R, GMPR, GPR161, GRAMD2A, GRPEL1, GSDMA, GYG2, HEMK1, HSD3B7, HSPB8, IGSF1, IGSF5, IHO1, ITGB4, ITPKB, KCND1, LAMA1, LIMK2, LIX1, LPAR4, MAOB, MFHAS1, MSX2, MYL3, NBPF1, NPNT, NUPR1, OBSL1, OSGIN2, OSMR, OTOG, P2RY2, PDPN, PFKFB2, PIGH, PIRT, PLA2G12A, PLAAT4, PLCD1, PLCD3, PLEKHA4, PLEKHA7, PLIN1, PLSCR4, PODNL1, POU6F2, PPP2R5A, PTN, PXDC1, RASL12, RBP5, RFWD3, RGS22, RGS9, ROM1, SAMD11, SCGB1D2, SERPINA3, SERPINI2, SFRP2, SLC16A9, SLC38A1, SLC7A2, SMIM1, SNRPB2, SORBS1, SPARC, SPHK1, SRPX, SSC5D, ST6GALNAC2, STAT3, STK33, SYNC, TJP2, TLCD1, TNC, TNFAIP2, TSLP, TTLL9, USH1C, VMO1, WDR49, ZNF195

Column: ALZ-20-7090-s002.xlsx-Supplementary_Table_4-Unnamed_9
Genes (136): ABI3, ACAN, AGAP4, AIM2, APOC1, APOM, ARHGAP15, ARHGAP30, ARHGAP36, ARSB, ATG4D, BICC1, BTG3, C12orf60, C19orf67, CD14, CD300LF, CD37, CD69, CD74, CFAP69, CIITA, CIMAP1C, CIMIP2B, CLEC5A, CLEC7A, CMTM3, COA1, CRACR2A, CYBB, CYP2C8, CYTL1, DHRS7C, DPH6, ERMAP, F7, FAHD2A, FAT2, FCER1G, FCGR1A, FPR3, GAPT, GATA1, GIPC3, GRIFIN, GYPC, HACD4, HBE1, HCST, HLA-DMA, HLA-DMB, HLA-DOA, HLA-DPA1, HLA-DPB1, HLA-DQA1, HLA-DQB1, HLA-DQB2, HLA-DRA, HLA-DRB1, HLA-DRB5, HNRNPC, HPSE, IL10RA, IL4I1, ITGAX, ITGB7, KCNN4, KRIT1, LENG9, LGALS9, LILRA2, LILRB2, LRRTM2, LST1, MIS12, MS4A14, MS4A4A, MS4A4E, MS4A6A, MS4A7, MSLN, MSR1, MTHFD2, MYL5, NAGK, NKX1-2, NOTUM, NRK, NUP93, NXF3, P2RX1, PARVG, PAX9, PEMT, PKDREJ, PRAM1, PTCRA, PTPN7, RAP1B, RFX5, RPH3AL, S100A3, SIGLEC12, SIGLEC7, SIGLEC9, SLC11A1, SLC15A2, SLC37A2, SMAGP, SNX29, SOWAHD, SRD5A1, SRP19, STEAP3, TAOK3, TGFBR1, TLR2, TMEM170A, TNFRSF14, TRAPPC14, TRAPPC3L, TREM2, TREML1, UVSSA, VAT1, VCX, VENTX, WDR45, XKR8, YBX2, ZCCHC8, ZKSCAN3, ZMYM1, ZNF480, ZNF491, ZSCAN18

Column: ALZ-20-7090-s002.xlsx-Supplementary_Table_10-Unnamed_0
Genes (46): ANGPT1, APLNR, AQP1, AQP4, C1orf87, C4B, CD44, CHI3L1, CHI3L2, CIMAP3, CNGA3, ENTREP1, EPCIP, FSTL3, GFAP, GLP1R, GMPR, GYG2, HSPB8, ITGB4, ITPKB, LIMK2, LPAR4, MAOB, MSX2, NPNT, OSMR, P2RY2, PDPN, PFKFB2, PIRT, PLAAT4, PLCD3, PLEKHA4, PLSCR4, SAMD11, SERPINA3, SFRP2, SLC16A9, SPHK1, SRPX, STAT3, TJP2, TNC, TNFAIP2, USH1C

Column: ALZ-20-7090-s002.xlsx-Supplementary_Table_10-Unnamed_3
Genes (48): ABI3, ARHGAP30, BTG3, CD14, CD74, CIITA, CIMIP2B, CLEC5A, CLEC7A, CMTM3, CYBB, FCER1G, FPR3, HCST, HLA-DMA, HLA-DMB, HLA-DOA, HLA-DPA1, HLA-DPB1, HLA-DQA1, HLA-DQB1, HLA-DRA, HLA-DRB1, HPSE, ITGAX, LGALS9, MS4A4A, MS4A4E, MS4A6A, MS4A7, MSLN, MSR1, NAGK, NUP93, P2RX1, PARVG, PRAM1, PTPN7, SLC11A1, SLC15A2, SLC37A2, STEAP3, TGFBR1, TLR2, TNFRSF14, TREM2, TREML1, VENTX
